Paper: PMC7073620
Gene lists read by software from the paper's tables and supplementary files (Rummagene). Names were converted to human gene symbols, whatever the organism studied; row order is not kept.

Column: genes-11-00201.nxml--Sample
Caption: 39,289 assembled transcripts were produced. The sequencing, filtering and mapping statistics are shown in **Table 1**  Output statistics and annotation information of the sequencing reads for each sampleT1T2T3T4T5C1C2C3C4C5
Genes (6): SLC25A5 CD4 C5 C2 C3 C4A
